Source: Rummagene, which extracts columns of genes from supplementary tables. Genes are given as human symbols even where the study used another organism, and not in the table's order.

Genes (19): CDKN2A PIK3R5 RB1 PIK3C2B TP53 PAK4 PAK5 PIK3R6 ERBB2 ERBB3 HRAS TGFBR1 PIK3C2A NOTCH1 PIK3CG NOTCH2 EGFR CDK12 SMAD3
Column: cancers-16-00370.nxml-Table_1-Unnamed_0

Paper: PMC10814950
